Paper: PMC3710535
Source: Rummagene, which extracts columns of genes from supplementary tables. Genes are given as human symbols even where the study used another organism, and not in the table's order.

Column: v1.xml-Table_1-Nearby_Gene
Genes (19): TRHDE, SORCS2, GPR157, LINGO2, AGPAT4, RXFP1, UTRN, CSGALNACT1, PAEP, E2F8, ASTN2, APP, TSHR, SRRM4, FGF14, ACSS3, MYO16, IMMP2L, SEMA5A
